Paper: PMC11860300
Source: Rummagene, which extracts columns of genes from supplementary tables. Genes are given as human symbols even where the study used another organism, and not in the table's order.

Column: main.nxml-Table_2-Gene_or_cytoband; main.nxml-Table_3-Gene
Genes (29): SCN8A, CSNK2B, DEPDC5, STXBP1, DEAF1, MOCS2, GABRB3, DYNC1H1, SCN1A, KCNQ3, TUBA1A, SCN2A, CDKL5, PRRT2, MOGS, TSC2, KCNQ2, DMPK, BRAT1, ATP6V1A, SLC6A5, RRAS2, POLR3B, PPP3CA, TNPO2, SETD5, ZC4H2, PTEN, KCNJ6

Column: mmc1.pdf-13-and_or
Genes (9): HCN2, PTEN, DEPDC5, DYNC1H1, LRP2, PNKP, PPP3CA, RERE, TNPO2

Column: mmc1.pdf-14-DMPK
Genes (6): SETD5, ZC4H2, SCN2A, SCN8A, MOGS, PLXNA3

Column: mmc1.pdf-15-Unnamed_2
Genes (8): STXBP1, SCN3A, SCN2A, CSNK2B, GABRB3, MOCS2, KCNQ2, BRAT1

Column: mmc1.pdf-16-Unnamed_2
Genes (8): SCN8A, ATP6V1A, POLR3B, STXBP1, PRRT2, TSC2, CACNA1A, CDKL5

Column: mmc1.pdf-17-Unnamed_1
Genes (6): PEX1, PMM2, SCN1A, TUBA1A, RRAS2, NSF

Column: mmc1.pdf-18-15q22_2qter
Genes (8): DMXL2, PIGG, SCN2A, KCNJ6, COL4A2, KCNQ2, PRRT2, DEAF1

Column: mmc1.pdf-20-HFE
Genes (11): FH, OPHN1, TRPM3, TRIT1, TSC1, PCK1, HNRNPH1, TTN, SLC4A3, SYNJ1, PMM2

Column: mmc1.pdf-21-Unnamed_1
Genes (5): F8, TYR, SGMS2, HFE, PLPBP
